Paper: PMC13657851
Source: Rummagene, which extracts columns of genes from supplementary tables. Genes are given as human symbols even where the study used another organism, and not in the table's order.

Column: tcr-15-9-690-supplementary.pdf-1-Quiescent_fibroblasts_to_myCAF
Genes (11): CACNA1H, CENPW, DNM3, ENTPD3, FAT4, FGF5, ITGA8, ITGB3, LIMCH1, SHISAL1, TSPAN5

Column: tcr-15-9-690-supplementary.pdf-1-Unnamed_0
Genes (24): CADPS, CNTN4, COL24A1, CYS1, GLIS1, GREM2, GULP1, HOXD1, INHBB, IRS1, KCND3, NECTIN3, OSBPL6, PID1, PLA2G5, PTGER3, PTH1R, RBMS3, TAGLN3, TGFB2, THRB, TMEM200B, WLS, WNT9A

Column: tcr-15-9-690-supplementary.pdf-1-Unnamed_1
Genes (24): AXIN2, CPEB1, DOK6, ENOX1, FSD1, MAB21L1, MAGEL2, MEIS2, NALF1, NCAM2, NLGN1, NOG, PDZRN4, PLCB1, PPEF1, PPFIA2, PRPH2, PRTG, PTPRN, PTPRR, RDM1, SALL1, SLC38A4, ZNF423
